Source: Rummagene, which extracts columns of genes from supplementary tables. Genes are given as human symbols even where the study used another organism, and not in the table's order.

Genes (1801): ZNF106, MFAP5, CPQ, PLOD1, DLC1, ANGPTL7, SPART, CCL11, GAS7, ID2, ARIH1, NASP, L1TD1, WFDC1, FEM1C, HIP1, SRGAP1, LTC4S, ESAM, FRMD4B, CCDC59, SEMA5B, GLRX, ALDH1B1, SLC12A2, PTGFR, ADAMTS1, PODNL1, ITGBL1, COL9A3, DAB2, MLF1, ABCA9, AMD1, LONRF3, COMMD6, H2AX, GFPT2, FLRT3, COL4A2, PALM2AKAP2, MOSMO, PDE8B, DBI, ECM2, ALDH1A3, NRARP, SOD3, GFRA1, ADAMTS9, TPT1, PRPF40A, PLEKHH3, SPON1, BHLHE41, KIF1B, ARHGAP21, RAN, DHRS3, TMSB10, NAAA, ADAMTS8, GRK3, CAP2, RASL12, LAMB2, BPTF, NAV1, IER5L, ESD, RAB1A, ID1, CDKN1A, PERP, ELOVL5, SBSPON, MT1F, TNFRSF1B, CHPF, NBEA, STXBP6, BRK1, CELF2, EIF1AX, GPRIN3, HLA-F, AKR1C1, LUM, COX6A1, SMIM10, RHOU, AK1, CSNK1E, SMARCA5, MAP1LC3B, ARC, COL21A1, USP47, ISLR, ABHD2, CAVIN3, PCM1, LRRC4B, LDB3, BMP7, DPYSL3, HIC1, VEGFA, CLIC4, MDFI, SASH1, HES6, CCNI, DMPK, BZW1, GOLGB1, ECM1, SOX8, NRIP2, NOTCH3, UBE2D3, FIS1, NPTN, SLC25A44, CLDN1, SLC2A3, TMBIM4, EPN2, F2R, IMPA2, LPP, ATP2B4, JPH2, GK5, P4HA3, HSPA12A, FGFBP2, GUCY1A2, MORF4L2, AKAP1, RBBP6, SHOX2, CCL2, SCX, TMEM38B, RASGEF1B, RAD23A, ABCA10, FAM171B, SVEP1, SON, PTGFRN, TOR1AIP2, TMEM119, EGR3, DAB2IP, HRC, SLC19A2, KLF5, MCUB, CAMK2G, RGS5, DEPTOR, ACSL3, CAP1, RAB32, MRC2, HTRA1, TSPYL2, PRNP, NR2F1, FHL2, FXYD6, GPAT2, SULF1, COL1A2, NEXN, FOXC1, CD151, NHERF1, MAFB, THAP12, KCNK2, LOX, RBMS3, DHX36, NTM, DOCK6, SNRK, SSTR2, TSHZ3, IGFBP2, ALCAM, ARHGEF10L, TUBA1C, VDAC1, FOXD2, FABP4, BDKRB2, GAA, CDC42EP2, SGMS1, SEMA3C, SLC25A33, ARHGAP10, CACNB4, UCHL1, CSDC2, ACTR3, PALLD, PDGFRA, PNPLA2, LBH, RCN3, PPP1R12A, DCTN2, MAP7D3, MLF2, PPP2R5A, CHMP4C, RGS3, COL10A1, PPP2R3A, PABPC1, ANKRD29, COL5A3, TMBIM6, DSEL, ECRG4, DSTN, INMT, LDLR, PRDM16, DNM1, A2M, PTBP3, TSPAN2, ATP5MK, HAS1, BIRC3, ILF2, ZBTB38, SWAP70, GNAI2, COL24A1, ROCK1, RAB20, C1QTNF1, PLAAT3, PCOLCE, MIDEAS, FGD6, GPRC5C, FYN, MMP23B, CCDC80, METAP2, TSPAN8, RHEB, CCNH, MTCH1, LINGO1, RASSF3, LTBP2, AKAP12, LSAMP, COX17, SYNE1, CREBRF, ARHGAP15, SCD5, SNCG, ETV5, GAMT, PLP2, TNIK, GPBP1, WNT4, SGCE, ZCCHC3, GUCY1A1, NFIB, TMEM258, PHPT1, RASSF2, ETV1, OSER1, EBF2, MEX3C, GREM1, COX5B, SOX13, MFAP4, AKR1C3, SUSD6, SET, ZNF800, CCN5, FHL5, JMJD1C, ITM2A, TGFB1I1, PLPP3, ADRA2A, GDF15, ETS1, ADH1B, DGKD, TPM1, HIPK2, CCDC68, FAM13C, HRH2, FRMD4A, NFE2L2, SORBS2, CFD, ZNF503, TOR1AIP1, TGFBR3, MEDAG, SPECC1, SPAG9, SEC62, POGLUT3, INPP1, DPYSL2, TGFBR2, HAND2, PLXNC1, SPTBN1, C1QTNF2, RYBP, NOTCH1, CDH13, SEC14L1, FZD2, HSPB2, LY96, SYNCRIP, TPST1, RCSD1, AKR1B1, NRP1, SELENOT, SERINC5, TRPV2, ADAMTSL2, PTMS, AMIGO2, DIAPH2, FGFR1, MRAS, TRDN, ADM, MYO6, NOL3, PTX3, HNRNPM, NIBAN1, KCNMB1, HEY2, DNM1L, COX6C, HACD1, IFITM2, NDUFB8, COL1A1, DDIT3, CRYAB, KPNA4, ISG15, RFLNA, SGCD, MYO1B, LGI4, MAP3K8, CDV3, FBXO30, CFH, PCDH18, LRRN4CL, TBC1D1, BHMT2, ITGB4, TMX4, ADIRF, ILK, ANGPTL1, POU3F1, IGFBP4, CALM2, ETV6, GNG11, PRRX1, MARCKSL1, MEF2D, ARL6IP4, ASAP1, HAGH, STARD13, PRKCI, NET1, COLEC12, COL5A2, GALNT7, WLS, RAB8B, USP54, BAZ1A, CREB3L2, DCAF13, PLPPR4, ATP1B2, CYBRD1, ZMIZ1, CA2, MEGF6, PTMA, FMOD, MSRB3, FMO3, SPARC, SLC7A5, PRDM2, FRY, CHURC1, AOC3, CHD1, EGLN3, MDFIC, ELL2, JAG1, SNX9, OAZ2, GALNT18, AKIRIN2, RRAD, EGFL6, UBL3, ARPC1B, PXDN, TOP1, KIF1C, NDRG2, ITIH3, NUCLEOLIN, ATP5PF, TBX18, MORC4, HSP90B1, IVNS1ABP, FHL1, CDH19, TLE1, COMP, CSPG4, MYLK, KRT8, ADIPOR2, CHI3L1, PHGDH, BMP8B, HSPA6, CD44, COL15A1, COX14, NPDC1, CD46, PDE3A, RCAN1, ANGPTL5, CPVL, HNRNPDL, PSME2, HSPB7, ADAM12, MPZL1, PLBD1, G3BP2, ARHGAP20, C3, ZDHHC9, SMAD7, DCBLD2, CABIN1, FGL2, AMOTL2, HES1, TMEM100, PCDH8, TSLP, PFDN5, RALGPS2, FOXD1, C16orf89, NCOR2, MARCHF3, TGIF1, BNIP3, BBLN, LIMA1, PTGER4, EMP1, TUBB2A, FSCN1, HSDL2, UTRN, KIRREL1, HMOX1, DOCK5, GADD45B, EFNB2, TMEM176B, TMEM204, KCNA5, HLA-C, CNTN4, ANKH, DNAJC3, SPON2, LPCAT2, GAPDH, DDX21, LAMA4, FER, TP53I11, COL27A1, MLXIP, ROCK2, FKBP10, IGFBP6, PEAK1, FBLN1, FLRT2, PLAGL1, SLC20A1, ZFHX3, ADCY3, GJA4, COL11A1, MMP14, MYH11, PSME4, PDLIM4, ATP6V0E1, MUSTN1, PKIG, CCL26, SLC25A4, SLC38A1, CXCL12, PMAIP1, HLA-B, CCDC3, YWHAB, ITM2C, FBLIM1, TSPAN4, MSX1, CPE, ATL3, DIO2, TNFRSF1A, DMD, HSPB6, CKB, HAS2, LMOD1, MEOX2, GPC3, CALU, TRNP1, CCN2, EPSTI1, ARL4C, STEAP2, RLF, FLNB, DDX3Y, HNRNPAB, RNF157, ZEB2, CILP, MSRB1, CPXM2, VCAN, PAWR, CALM1, SLC7A2, ARHGAP5, CMC2, ZFR, SLC4A7, INTS6, SUSD5, PPP1R18, ZFYVE21, ARTN, PPIC, COLEC11, MAFG, SMC5, AEBP1, SPSB1, CAPZA2, CTSB, CRABP1, NDUFV2, SGCA, PRPH, NFIX, PTGIR, HABP4, ARHGEF7, PLN, TSHZ2, OGN, FBN1, NEURL1B, TMEM74B, RIMKLB, UQCRB, HADH, ABL2, RAD23B, ALDH1L2, PLCE1, MCTP2, FBXW5, BICC1, GRN, ID4, SERTAD1, RND3, ZC3HAV1, STAT1, HBEGF, IQSEC1, EBF1, TP53BP2, COXFA4L2, YWHAE, PAG1, S100B, ARL3, CACNA1H, LZTS1, SYNGR1, ARHGAP42, PLAAT4, TUT4, UGDH, ITGA4, SLC44A1, B4GALT3, TCIM, HNRNPR, KITLG, TMEM158, BACH1, PLS3, ZNF281, RBP5, C12orf75, RNF152, MOB2, GLT8D2, HSF1, FMO2, FSTL1, IFITM1, YWHAQ, DUSP6, SYNPO2, INHBA, NR1H3, NR2F2, LAMA2, RASD2, NR3C1, BCAM, CDK18, PER2, BMP2, ASXL1, ARHGDIB, GPBAR1, INF2, ADGRD1, B4GALT1, HAPLN3, ANXA1, SAMD11, SH2D3C, STEAP4, LTBP1, PDS5B, CYP1B1, CBX6, MLPH, LONRF1, NDUFB2, ALPK3, SYTL4, COL5A1, CTSK, NEGR1, SEPTIN11, PLXDC1, SCG2, CD302, CARD19, HLA-E, SORBS1, DIS3, NCAM2, MCTP1, NKTR, ADAM17, MYH9, MYOCD, GLUD1, SCG5, GSPT1, SAMD4A, CADM1, ITIH5, GPR20, ACTN1, S100A13, RRBP1, CAVIN2, APOE, SOX4, MAPRE2, PIK3R3, ANKRD28, HOPX, USP53, OLFML2A, TLE4, COL28A1, SLC2A1, PLXDC2, PPARGC1A, ARID5B, CERCAM, TMED3, CX3CL1, HSPA9, ITPK1, SERTAD2, SRPX, CNN1, BCLAF1, RHOJ, LATS2, SNTA1, RRAS, IGF1, NR4A3, PI16, COL25A1, ENDOD1, ABLIM1, NTN4, RNASEK, SMARCA1, CDKN1B, DACT3, AKR1C2, GTF2B, ZBTB16, ITGA5, ISYNA1, COL9A1, MGP, CTNNAL1, MICAL1, ANKRD10, UBXN4, MT1A, SPRED2, SEMA6D, LRRC10B, JMJD6, ZBTB21, PROS1, EMD, RBMX, DSE, LIF, ENPEP, MYOM1, PLEKHG2, RARRES1, INPP4B, TYMP, FN1, PAMR1, WDR45B, ETS2, LEPR, TAC1, CLDN11, EPHA2, DNAJC21, SERPINF1, RGS16, ROBO2, BNIP3L, THY1, COL4A1, CHL1, GGT5, CAMTA1, EPHX1, PRMT9, DPP7, LPL, TXN, SELENOW, AHNAK, RHOBTB3, GHITM, ZNF331, S100A16, SCN3A, ANOS1, TJP1, SFRP2, FGF2, APOLD1, CAV1, NDUFA7, OR51E1, GPRC5A, FMNL2, CC2D1A, AZIN1, EDNRB, RBP1, PTEN, MYO1C, ABCC9, APOL1, RSPO3, MAN2A1, ARF6, PTK7, NGFR, WASF2, ABCA5, SLC1A5, DUSP26, MIA, VGLL3, SCN9A, GPNMB, KLHDC10, FOXS1, SEC63, GUCY1B1, CSRP2, RBPMS, SDCBP, PRELP, MAP3K20, CXCL14, FIBIN, TACC2, PROX1, GJA1, PRDX4, ARPC1A, KHDRBS3, PGM5, EPAS1, GXYLT2, MAP1B, ETF1, YWHAG, CHIC2, PLD3, PTPN1, GDF10, UQCR11, GLDN, PRKG1, NBEAL1, PTGS2, TNFSF13B, CBLN1, CRIP1, ITGB1, MT2A, TCP1, TMEM263, DTX1, GOLGA4, ETNK1, CP, COL4A4, CD34, VASN, ADAP2, RASD1, CPED1, SQLE, C1QTNF4, IRS1, PAK2, YBX1, TSPYL1, SUN2, C3orf70, FXYD1, SREBF2, FILIP1L, GSN, COPB1, ANGPT1, ARPC2, VPS13D, PLOD2, RGCC, DYNLRB1, ZFAND1, CDH11, SOX9, EFEMP1, TENM2, PLXND1, HNRNPA0, ACAN, THSD4, CD9, NRP2, RUNX1, ANAPC16, RC3H1, HIGD1B, VCAM1, CPNE3, GPSM2, PLAC9, PPP2R2A, SMTN, SORT1, CHRDL1, ENPP6, ITGA2, PPIB, KANK4, ENTPD2, SLC38A11, RUNX2, MXD1, SAMD8, DPT, ARHGAP1, NRIP1, ITGB5, FILIP1, FAM180A, DENND4A, NFATC2, CTNNA1, AGT, TXNIP, LY6K, ADGRL2, FGFR2, TNFRSF21, MYOZ1, RDH10, CHPT1, IGFBP5, ARF4, DOK5, LAMP2, MYL6, SGCB, FRMD3, PAK3, ARHGAP17, NCKAP5, KCNJ8, KCNK17, CERT1, SFRP1, MAF1, KCNK3, CEP85L, CTSL, EPB41L1, CLSTN2, TRIO, CSRP1, CREG1, CLINT1, RNF24, KLF11, MT1E, DGKH, SFPQ, ATP5MG, TWSG1, YTHDC1, DCBLD1, MLLT6, RERGL, NTRK3, XAF1, MKNK2, RAB7A, TXNRD1, IRS2, CAV2, SLCO3A1, NXT1, IGFBP3, ZC3H15, NID2, RBM24, ANGPTL2, FABP5, PLEKHG3, MSMO1, CALD1, BATF3, SH3BGR, LGALSL, PRXL2A, XBP1, HLA-A, CLEC2B, ARHGEF28, HMGCS1, TUBA1A, CYGB, CTSS, ANTXR1, IFIT3, FOXQ1, LIMCH1, APOD, ESYT2, TCF7, HTR1F, CLMP, PRDX1, FAP, OLFML2B, ATP1B3, TFPI, FKBP11, SEMA5A, CSRNP3, RASGRP2, CD81, APP, IL6R, P4HA1, TTLL7, EGFR, SLCO1C1, EPB41L2, EPS8, TMEM176A, THBS4, PLEKHO1, CD248, PDLIM1, NTRK2, CITED2, PTP4A3, RCAN2, TAF7, STARD4, KNOP1, ADAMTS4, GRK5, MEST, PGF, MFAP2, IDS, TOB1, STIP1, CYB5A, WDR43, CFL2, HEXA, PICALM, CLK1, SDC2, MT1X, SFRP4, FAM133B, ROBO3, GBP2, CPEB4, NAV3, MCAM, WNT6, KPNB1, PTGER3, GADD45GIP1, PPM1L, SERPINI1, OLFML3, BTG3, KAT6B, FST, SPEG, ITGA1, RHBDD2, CTSF, SCPEP1, ENTPD1, LY6E, COBLL1, CUL3, DEGS1, C6orf62, GNAI3, ZSWIM6, NTF3, CST3, COL14A1, PNN, CDH6, KCMF1, ADD3, AKAP9, PPP2CA, FAM241A, SBDS, KCTD10, INSIG1, SERP1, GPX3, TPM2, ASPN, AFAP1, RNF11, PLAUR, CENPC, ADCY5, PTPRE, NDUFB1, SYNM, ATP5PD, COL8A1, RUFY3, SPATA6, ANGPT2, ADGRA2, PTGER1, SGK1, EMID1, GUK1, LRRC32, CACNA1C, ACTB, TCEAL9, TAFA5, LPAR1, CBLB, COX7A2, RSU1, VIT, GOLIM4, PDE8A, S100A10, ABCA8, HHIP, RSRP1, CHCHD10, ARPC5, ACTN4, ACBD3, OSR2, BOC, PBXIP1, SPOCK1, TAF1D, HEYL, AXL, OMD, ADISSP, FAM107A, COX8A, TMEM98, ARRDC3, CTSC, ANO1, FLNA, CCDC102B, SORBS3, OSR1, FRZB, ADGRF5, AOPEP, AGPS, CAVIN1, COL7A1, EHD2, SCN7A, SNAI1, RASL11A, SPRY1, NUMBL, LPAR6, ANGPTL4, OPTN, TMSB4X, ASAH1, NICOL1, NFAT5, B2M, SPARCL1, BLOC1S2, CNTN1, ANXA2, SLIT3, ADRA2C, HNRNPL, ZBTB7C, PPP1R14B, COX7A1, LDOC1, ANXA6, CTDSPL, FCGRT, NNMT, RAB30, CLU, FNDC1, PACSIN2, CH25H, NFATC4, HEXIM1, TNFRSF19, PDGFA, PRICKLE1, ARL13B, FBLN2, FBXO32, NDRG1, MMP2, PPIL4, PSME1, NUP98, THBS2, MX2, TNXB, CFAP210, MYLIP, AFDN, MRGPRF, EIF4B, COX7B, PHIP, RHOA, NID1, TAGLN, PPP1R12B, SLC16A1, GPR4, DST, CLMN, ELOC, CCL21, SCN4B, BCAP29, NKD2, TNFRSF12A, FGD4, FOXF2, ELMO1, KCTD20, CPXM1, MYL12B, KIAA0232, MAPKAPK2, FAM107B, XRCC6, GJC1, TACC1, CCL19, PARM1, ABI3BP, IL32, SOD1, CXCL3, PGM3, PDPN, SLC2A4, ING1, CCND1, PTGDS, CYB5R3, NCK2, BAIAP2, NR4A2, FCMR, C11orf96, JAK1, PIM1, TUBA4A, PPP2CB, FOXO1, CMYA5, NUDT4, BNC2, TMED5, BCL6, FAM184A, GLUL, ARL4D, DDIT4, NBL1, BST1, FCHSD2, ANTXR2, PDE1A, PLK2, TDO2, PPP1R12C, DNAJB9, ARHGAP29, H1-10, TUSC1, ABCA6, TAMALIN, APLP2, CFAP20, NAA15, TWIST2, EIF3J, HNRNPH3, MGLL, NDUFAB1, SSBP3, COL12A1, YWHAZ, SSPN, CCDC107, RGS22, HIF1A, JDP2, SLC25A5, CTSH, TLNRD1, TBC1D23, COL18A1, PLEKHB1, ARHGAP6, SVIL, EDIL3, ARFGEF3, TIAM1, FOXC2, PLCL1, MYBBP1A, COL6A1, MSN, CRABP2, MXI1, EFNB1, AKAP6, CCDC47, BASP1, MAPRE1, ITGA7, CRIP2, COTL1, PNO1, COL3A1, MRTFB, PDGFC, CDKN1C, SRPX2, RYR2, RGS10, ACTA2, KLHL21, A1BG, COQ10B, DPY19L2, NEU1, DNAJC27, ADH1C, PAPPA, MDK, RAP2A, PDLIM7, LIMS2, TENT5A, CFI, PODN, HK1, STK38L, NDUFS2, ATP5MC2, IFI27, LTBP4, MTSS1, ARAP2, EHBP1L1, SMIM12, VMP1, TNC, TMEM45A, AQP1, CRIM1, STOM, SLC6A6, MOXD1, SMOC2, KIAA0930, LAMB1, LRP1, DYNLT3, MGST1, TLN1, AVPR1A, ZBTB20, CTHRC1, B3GNT2, TSC22D1, SUSD2, EDNRA, PLPP1, SLMAP, PRSS23, MMP19, ADGRE5, SULF2, TWIST1, PTPRG, KIAA0040, COXFA4, EGFLAM, MATN2, SYNE2, HGF, DUSP14, GAS1, LAPTM4A, RGS2, CDC42SE1, SEMA4B, P2RY14, CHN1, NT5DC2, PLAT, WDR1, MMP11, PTK2, U2SURP, TPM4, UBA2, CYP26B1, PPP1R14A, METRNL, CBX4, TNS2, ARHGEF12, CHSY1, PID1, FOXF1, FUS, KMT2E, ARHGEF25, PDE5A, PTPRK, IL15RA, KHDRBS1, KLHL23, NPC2, SLC38A10, IL1R1, CNGA1, WTIP, QKI, CDO1, UGCG, LURAP1L, CIB1, HTRA3, HSPB8, CYB5D1, RAMP1, NLGN1, COL16A1, NDUFB9, OGFRL1, SENP5, KDSR, SPRY2, ALDH1A1, TNFSF14, PPP1R10, PRRX2, TM4SF1, THBD, NME4, PHLDA2, PGRMC1, ARHGAP26, PDGFRB, SH3KBP1, CDC42BPA, ASB2, SLIT2, GOLGA8A, PLK3, AGRN, SERPINB6, COX20, OAF, SERPINE2, ECE1, CYP4B1, UPP1, SCCPDH, PLEKHA4, CXCL6, NDUFB4, DKK3, EIF3A, NDFIP1, MTUS1, VASP, CNN3, CCL8, SGIP1, SH3BGRL, TIPE1, ENC1, CXCL2, IFNGR1, IFI16, UBL5, SH3RF1, ACYP1, NUP153, CNST, SLPI, CALCOCO2, IPO5, RAMP2, MBNL2, KCNAB1, TNFSF10, LUC7L3, PMEPA1, COX4I2, EZR, PTP4A2, SYTL2, SDC3, ERN1, GNAS, SELENOM, TSPO, FERMT2, CHRD, PRCP, MID1, HES4, AIF1L, DUSP5, ITGA3, NMD3, PDE4D, LXN, CD36, DEPP1, MED19, PRKCA, ACKR3, PPFIBP1, CASQ2, NDUFA12, RASSF8, CACNA1A, C1orf21, RABGEF1, PALMD, PINK1, UFM1, LGALS9, WFDC2, RTN4, F2RL2, INPP5A, PDGFRL, MAN1A1, PDZRN3, PTH1R, CREB5, ARID4B, BCHE, LHFPL6, CCDC71L, PSD, MT1M, ATP1A2, RNF213, PROCR, MAP7D1, HSD11B1, TBX2, MEF2C, URI1, RARRES2, SIRAL2, YPEL2, CDC42EP4, PLEC, USP46, ACTG2, MEIS1, PFN1, KCTD9, LIN7A, SPTY2D1, PIP4K2A, SSC5D, CRTC3, PTCH1, EMILIN1, HMGA1, PARP14, PSMB6, MAP3K7CL, MYL9, TCF4, IDH3G, NOVA1, CAMK2N1, DYNLT1, CARNS1, TRPC6, PLSCR4, NFASC, NPNT, CSTB, REM1, PRUNE2, PCDH17, FOXP2, IRF2BP2, MXRA5, PIEZO2, TRIM22, ATP5F1B, PDLIM5, LYPD1, PLTP, SLC39A7, LAMA5, S100A4, SEPTIN7, LSP1, F3, CREM, NRGN, DDX6, C5orf24, MYO1D, ARHGEF17, CBFA2T3, CRISPLD2, SYNPO, C7, ENAH, TCEAL7, RAB5A, FAM162B, TXLNG, NFKBIE, PPP1CB, NDUFB10, KRT18, TGM2, SCARA5, TES, TINAGL1, EOGT, TESC, KANK2, PTGIS, ADCY6, GOLM1, QSOX1, TIMP1, RNF13, PKDCC, DAAM1, CDK2AP2, HMGCR, UBE2S, C1R, EFHD1, CD59, RASAL2, FADS3, SLC22A3, STEAP1, NDUFB7, IRAG1, TBX3, SEPTIN4, ICAM1, AKIRIN1, SERPINH1, DLL1, CHMP2B, RGS4, MTHFD2, NAXD, WNT5A, CLEC11A, TNS1, GCLM, FGF7, CD55, BCL7B, LARP6, HCFC1R1, LRRC59, LAMC1, CD4, CKAP4, SESN3, COL6A2, SEMA4C, CD99, NRXN2, SH3D19, ITGA6, TMT1A, C1S, TRIM8, H2AZ1, GASK1B, OSMR, SPATS2L, FBLN5, KMT2A, RBPMS2, TMEM47, YBX3, DCUN1D3, LAMA3, FJX1, TSC22D2, MPRIP, IL33, JAM2, FNBP1, BDKRB1, PLA2G2A, BAMBI, TRAK1, YWHAH, PDK4, IFITM3, SH3BP2, CST1, CRY1, PDE1C, RDX, CPM, MFGE8, ITGA8, PRDM1, MARCKS, KCNMA1, MGST3, ELN, APOL6, VAPA, COL6A3, LDHA, ANK2, TFG, CAST, RHOC, GTPBP4, CYCS, TFPI2, PIM3, EVA1B, APCDD1, UBE2D1
Column: 12876_2025_3829_MOESM3_ESM.xlsx-Fibroblasts-Unnamed_7

Genes (1242): ALOX5AP, SLC1A5, RNF149, MILR1, TMEM156, CD99, ARL6IP5, UBE2B, TXNIP, BCL6, RBM17, FANCA, SPINT2, RUNX3, FLNA, SMYD4, TCTN3, PITHD1, WHRN, THEMIS, CCL3L1, NCOA3, NCOR2, NFIA, MDK, HEXIM1, CLDN7, RORA, SCARB1, TMIGD2, GBP1, MARCKS, NR4A2, TSTD1, CDC45, FCRLA, ATP2A3, SIGIRR, AHSP, HERC1, USP18, CD74, PRF1, RHEBL1, SAMD3, SMIM14, FNIP1, PABPN1, CD79A, EPCAM, IDS, EML6, EHMT1, RGS10, SRGN, SIT1, BCL11B, CKS2, ARGLU1, SUZ12, PIN1, RNF213, PANK1, CXCR6, S1PR4, NAB1, CCDC88A, CTDSPL2, ARRDC3, ABCG1, PTMA, GRAP, FKBP5, GMFG, ANKRD26, CCR1, COPS9, PPP1R2, CNOT6L, GIMAP7, TCOF1, MME, EBP, ARHGDIA, SLA, LRIF1, JMJD6, BANK1, ANKRD13A, GTF2IRD2, ID2, RAPH1, RNF167, LTB, SNX9, GLCCI1, SUMO2, GZMB, HIGD2A, TMSB4X, CD69, BAX, APP, RBBP7, EXOC2, CCDC69, TMF1, TOP1, SSNA1, P2RY10, SYF2, NUCB2, SNCA, BIN1, SPCS3, CCND1, AKAP13, RIPOR2, WDFY4, DNAJC10, SYNE2, SPON2, ITGB1BP1, NAA38, MAD2L2, POLA2, CXCR4, TNFRSF13C, HLA-DQA2, COTL1, CXCL13, SNX22, PFN1, DUSP2, HVCN1, IL2RG, DOCK2, DDR1, MUC3A, CHD2, GOLM1, CD36, N4BP2L2, CRIP1, RBM47, CXCR3, MBD4, CD180, IPCEF1, CXCL16, P2RY8, HBB, ACSF3, NIBAN1, BOD1L1, NKG7, SERTAD1, EPSTI1, BACH2, CCSER2, FCRL2, H2AC20, CXXC5, AFF3, JAK3, BCAS4, FBXW8, MYO1F, ATP8A1, GALM, ANKRD28, HNRNPDL, NUP210, SCML4, ACYP1, KRT86, UHRF1, RALGPS2, CCL4, IQGAP1, KIF23, TWF2, HELLS, IL32, BIK, FMNL3, HSPD1, CLIC5, GIMAP2, ABRACL, SHISA8, ATP1B3, BEND5, CD247, PNN, KIF21A, STMN1, CDC42BPA, JCHAIN, FCHSD2, POU2F2, B2M, MPHOSPH10, LILRB1, FGFR1OP2, OGG1, CDKN1B, NRP2, CENPN, A4GALT, IRF7, RAB33A, ZNF282, HNMT, CDC42SE2, HCLS1, IFITM2, CCNA2, RHOF, CYB5R3, RASAL3, GZMA, YBX3, ZMYM5, F2R, USPL1, CERS4, ACTB, CXCL2, GPR174, ZNF717, SHFL, CARD16, IRF4, GNA11, TCL1A, SLC2A5, MTRFR, POLR2K, CD8B, TECR, NDC80, ADGRE5, BST2, HBA1, MPC1, BATF, SHISA5, CYBB, TOGARAM2, ARPC2, PBX4, CREM, DCTN3, MCM2, RGS13, VCAM1, YPEL5, ARHGAP9, RHBDF2, PPP1CB, RAB27A, EIF4E3, MICAL2, HOPX, GZMK, UTP20, CR2, MAP4K4, PAQR4, TCF7, GYG1, GIMAP6, PAXX, STAT5A, PSME2, HMGN1, MSH6, SPINK2, IFITM1, ST3GAL5, RBM6, ARID5B, MYH9, PMF1, MAP4K1, CHST12, PLEKHF1, LRBA, TPRKB, ARHGEF3, LAPTM5, ESYT1, GGA2, TNFRSF9, VMP1, SETD2, RGCC, SAE1, FYB1, C19orf53, DEDD2, IRF9, IFI44L, NASP, PDE4D, SAMD9, CDKN1A, ZFAND2A, TASOR2, G3BP2, CD79B, ARL4C, RFC3, SRP14, TSPAN33, NUDT16L1, CSK, CBLB, DUSP5, MECP2, IL7R, KLRD1, SKA1, NT5C3A, TNFSF14, FTH1, LYL1, GCH1, HDAC7, RBCK1, RHEB, NKTR, PRNP, P2RX5, N4BP2L1, SAMD9L, SPRY1, SELENOK, HLA-C, ITK, ZNF318, BTN3A3, VPS26A, GINS2, PLPP1, TACSTD2, CHORDC1, BCAS2, CD8A, NOP56, MYO7A, PRKD3, TOPBP1, DNAJC7, HOXB2, IFI44, RSAD2, CACYBP, DHFR, ST3GAL1, CASP8AP2, ENTPD1, PRDX6, TSC22D4, ING3, B3GNT2, SELL, TMEM131L, EMP2, FADS3, PRDM1, AGR2, EPS15, ARHGAP4, HLA-DQB1, CASP4, CDCA7, RIN3, MAGEH1, BORCS8-MEF2B, CFAP251, HLA-DOA, SH2D2A, UBB, TNFSF9, KMT2A, RRAS2, TES, FAM133B, HMCES, ETHE1, SP140, ALDH5A1, LRRC8C, GBP5, NECTIN2, MED17, CD72, RASSF5, PITPNB, AMFR, SYT8, LCP1, ANXA5, CIB1, MXD4, OPTN, XCL1, PPP1R1B, PRKCQ, IL10RA, PRMT2, DDB2, USP6NL, CCL4L2, CLIC1, TCEA1, SNAP47, MTA3, UBE2J1, IRAG2, EAF2, MAPKAPK3, KIAA0040, CTSC, LOXL2, SKAP1, PPIB, PSMB9, IL2RB, ANKRD12, COMMD6, CYLD, SEMA4D, STING1, HNRNPD, ZC3HAV1, RALGDS, C19orf33, SDC1, CD40, DAPP1, CHAF1A, ALOX5, NHSL3, GPRIN3, BPTF, ZCCHC7, ACAP1, HBM, SRSF1, TMX4, CEP85L, MAST4, USP34, MAF, TSPYL1, DDX3Y, DUSP16, RBPJ, HMGA1, PRKCH, SLC4A1, DNAJB14, PHF6, ICAM3, PEG10, MPZL3, MAP4K2, IL27RA, SLC25A37, DDX39B, TAP1, XCL2, SH3BGRL3, TBC1D2B, TCF3, HLA-A, TSC22D3, S1PR2, RBMS1, KLHL6, SUN2, STX11, LPP, GPBP1, CD70, STAG3, HMGB2, PKP3, FMNL1, KIF11, CD226, CEMIP2, PDGFD, TRAT1, OASL, CMTM6, TPM1, BCOR, WDFY2, S100Z, SUGCT, SET, GPRC5C, TERF2, TCF7L2, LDLRAD4, EOMES, WIPF1, TRIM59, MMS22L, SLC3A2, LAD1, BUB3, RBM15, RNF125, BLK, CXCR5, HLA-E, ELF1, SFN, ARAP2, CCM2, SEC11A, NRBP1, PLAAT4, TNFAIP2, PXK, PARP14, DNAJB6, DDX24, DAPK2, MAD2L1, SPATA13, H2AZ1, MSN, CD3G, LTBR, TCP1, STAP1, ABCC3, PIGR, ETS1, SNRPF, ZNF394, CA1, TSPAN15, NEIL1, SP100, ARHGAP15, EIF4A2, CCDC85B, IFI6, TCHP, ITGB2, SSRP1, ZAP70, CASP8, ATP6V0E1, EIF4A3, LIX1L, PTPN7, NABP1, CLIC4, H4C2, LDHA, JOSD1, FOXQ1, GADD45B, CTNND1, USP22, YWHAQ, ARHGDIB, AQP1, PRRG4, ORAI1, GZMH, S100A4, CDCA5, HNRNPA0, CDC42SE1, CDC42EP1, EVI2A, SLC7A5, ITM2C, GPR171, MYO1G, SLC5A3, SLAMF1, ABHD17A, TMEM106C, BTN3A1, RCAN3, EMP3, SERF2, LAG3, ATP5MG, IL4R, APOBEC3H, HSPA2, TENT5C, LUC7L2, TCIM, PLCG2, AHI1, VAMP2, RNF19A, EZR, CELF2, ARPP19, PPP1R18, APOBEC3G, CCL5, STIP1, LYZ, GPR65, UTS2, PRPF38B, IFNG, GLIPR1, CARHSP1, FANCI, MARCHF5, MYO6, CD37, IQGAP3, PDE7A, SUB1, MARCHF1, RAB5IF, JUP, PSIP1, PDCL3, TOPORS, POLR2A, DNASE1, PLEKHG1, OSTF1, RBM8A, RIC3, BTN3A2, CD22, SARAF, CTLA4, GNG2, MBD2, SAMSN1, CD53, CNN2, TMEM54, H1-0, CD2, ZNF831, SCIMP, TRIM69, CDH1, MZB1, PAX5, GCHFR, CD44, SFMBT2, H2AX, CTSE, GATA3, ITGA1, BORCS6, MYL12A, DEF6, PMAIP1, AIP, BCL2, ELL3, FGD3, COQ10B, C16orf54, SPI1, CLIC3, SLC15A4, LAMB3, FUS, MT1E, SH2D1A, PTGES3, TMUB1, ANXA1, ABI3, YEATS4, COX8A, HSD17B10, CCDC107, MYH14, AHSA1, INTS6, CD3D, RBM22, HLA-DQA1, CHST11, CLDN4, AKR1C3, PPP3CC, PCNA, NXT1, TCF4, HELB, TGFB1, NFIL3, CSF1, SIVA1, CENPA, FGD2, PREX1, HSPA6, HES1, SDF2, KLF1, N4BP1, ACTN1, BCR, ENTPD4, ARRB2, TK1, BTK, SWAP70, CCND2, SPATS2, CTTN, HLA-DMB, FXYD3, CD28, PRDX2, VPS37B, E2F5, HLA-DOB, PLEKHA2, SKAP2, ARIH1, DTX1, KRAS, UVRAG, TPI1, GABARAPL1, SMIM22, DYNC1H1, DRAP1, MS4A1, TAGAP, RGS1, DSP, RBM38, RBBP4, ITM2A, PTGER4, RUNX2, MACF1, TRAF3IP3, LAT, ZNF683, ANP32E, NKRF, IVNS1ABP, VSIR, SIRAL2, FAM177A1, SNTA1, CD7, TAP2, FNBP4, BIN2, BRCA1, DAZAP2, NFIB, CST7, SH2B2, CKLF, PTPN22, MXD1, DGKD, MXRA7, TSPAN1, SOD1, ZBTB35, BICDL1, RPAP3, KNL1, RESF1, LSM1, CDV3, ODF2L, TLCD4, ISCU, DEF8, RUBCNL, DST, PIK3R1, MZT2B, TUBA1A, CCR5, CD58, MYBL1, C9orf78, SLFN5, VAV1, LAX1, MT1X, EBF1, CLEC2B, SLC2A3, BCAR3, HNRNPLL, ISG20L2, GNLY, SELENBP1, CD6, AFAP1L2, CDCA4, SMC1A, DOK2, NDUFB2, HDAC1, SAP18, ORMDL1, CDC42EP3, CD19, NLRC5, NEDD9, GBP4, ARHGEF1, NCF1, CGAS, KLRB1, TRIM22, SPN, SEL1L3, CDC14A, RAB29, TUBA4A, MIER1, RMI2, TNIP3, STAT4, SYPL1, VEGFA, FASLG, NR2F2, UBE2C, LSM2, DNAJB9, PML, KRTCAP2, SULT1C2, HBA2, EIF1AY, BCL7A, ANXA6, DENND5B, PEX5, BAZ1B, TNFRSF25, RACGAP1, OAS2, GNAZ, BLVRB, MZT1, SYTL3, CRTAM, CDKN2A, KRT19, SPCS2, GKAP1, MYBL2, CBFA2T3, PPP4C, LGALS3BP, TNFRSF1B, ORAI2, ZCCHC2, EVL, DYNLL1, RILPL2, XAF1, MX1, OSBPL10, ASB13, GIMAP4, ITGA4, HMGB1, LYST, HNRNPAB, CLNK, PRDM15, MDM4, BLOC1S2, CENPM, CCT4, TANK, FABP5, SRSF9, SLC20A1, DNAJA4, KLRC4, CASP1, LYPLAL1, PDE3B, WDR83OS, BCL11A, ARL6IP1, KLRC2, MCM3, LGALS4, FKBP4, GYPA, HIPK1, ARID3B, WDHD1, VIM, HAVCR2, BFSP2, PPDPF, SSBP2, NUSAP1, AMD1, ANAPC16, CYB561A3, SNRNP25, RASGRP3, SIRPG, TLR10, SMC4, GCNT2, TSHZ2, PTK2B, PARP1, CD38, TIGIT, LAYN, MT2A, CYTIP, TUT4, OAS3, LSM8, ZEB2, PDCD1, REV1, AICDA, MARCKSL1, RFC2, PNKP, POU2AF1, STK10, KLHL29, CASP3, COL9A3, PPP1R12A, C12orf57, MBP, TNFAIP8, DEK, CKS1B, LCP2, PIK3IP1, MSH2, DDIT4, KANK2, SLA2, DUT, EIF2S3, CIITA, LEPROTL1, SLC44A4, LRRK1, JAML, MCM6, CD3E, SMAD7, AKAP5, KIF2C, GPRC5A, PDCD4, H2AZ2, MIMS2, SERPINH1, SLFN12L, ITGB7, CIRSR, APMAP, PGK1, ITGAE, SACK1D, BBLN, IFT25, SLBP, IFI27L2, TMC5, CD27, DDX17, UBE2L6, UTRN, NIBAN3, LAT2, KIF20B, RFTN1, ZFAND2B, CD48, TRIM26, HLA-B, PSME1, CCND3, DUSP4, LIN54, BASP1, RABAC1, PLBD1, DCXR, EMB, CLSPN, CFL1, SURF4, UBE2S, CD5, STRBP, PBDC1, RGS2, ATM, CDC42, MCRIP1, CORO1A, PLP2, GLIPR2, ERO1B, SPOCK2, HCST, ASPM, NLRP1, SRSF3, FAS, STK4, IL6ST, SKA2, LY86, SP110, IL13RA1, DNMT1, CA2, PRKDC, RAB30, UNG, PSMB8, SRSF10, APOBEC3C, IFI16, KRT18, CFLAR, STAT1, EVI2B, ITGAL, CST3, RAB13, SCLT1, ZBTB1, SRGAP3, ARF6, NR3C1, CUX1, FXYD5, NEU1, ATRAID, ELF3, PLEK, CD96, FCRL1, MICB, STX7, CTSW, MCM4, DNAJB2, TNFRSF18, NFAT5, MED10, HLA-F, NUDC, SLC4A7, CENPC, RNF166, MXD3, ATXN1, ZNF331, CDC25B, ITGB4, GBP2, SIRT2, SELPLG, CCL3, WDR76, KLRC1, MEAF6, SMAP2, TAF7, SERPINB9, SRPK2, AQP3, DGKH, SSR2, TMEM120B, VPREB3, SORL1, BLNK, PELO, POLD4, CHCHD10, NUCB1, PGAM1, CPNE5, PPP2R5C, HBD, MED4, ISG15, MYCBP2, KIR2DL4, GZMM, HMGN2, ANXA2R, PPP1R16B, SYT11, CHD9, CCDC144A, ITSN2, LIMD2, CD52, MCEE, RFC1, IFI35, ENSA, ST3GAL2, CYBA, IGFBP2, RAPGEF5, HECA, SYVN1, CYTH4, CLDND1, HERPUD2, CKAP2L, IFI27L1, ASF1A, TRIM28, NFKB2, FAM111A, SHROOM3, CALM1, RASGRP1, HNRNPH1, MT1F, HNRNPK, C1orf56, SYNGR2, ANKRD35, TSPYL2, SYK, GSN, FYN, PYHIN1, PARP8, CDK2AP2, CMC2, CBX5, LY6E, ICOSLG, SASH3, MCOLN2, ARLN, RAB8B, RSRP1, NXF1, ALAS2, GALNT2, DMAC2L, RAC2, CLEC2D, KMT2E, CHN1, HS2ST1, SLC27A2, TNFRSF17, LCK, C21orf91, ATG5, RUFY3, CAPN8, NUCLEOLIN, MEF2C, DNTTIP2, MCM7, AP1M1, GNAS, APOL6, GCSAM, PSTPIP1, YME1L1, RBM23, PAWR, PTPRC, IL21R, BRI3BP, CLK1, IGF2BP2, POLH, HNRNPF, MCM5, TMEM87A, MAP1LC3B, LSP1, HEMGN, MATK, SPIB, VAMP5, SAR1A, GNPTAB, IP6K1, SKA3, PARVG, LYN, MGST1, HNRNPM, SMARCA4, LBH, TMSB10, STARD3NL, CITED2, GFI1, ANKRD37, MAT2A, SERPINA9, HERPUD1, MICAL3, PLK3, DCK, PAIP2, AAK1, E2F1, ICOS
Column: 12876_2025_3829_MOESM3_ESM.xlsx-HPLCs-Unnamed_7

Genes (196): TOB1, PRDX1, LGALS3, KIT, NDFIP2, CACNA2D2, HLA-A, CDC42, CARD16, PRELID1, SLC2A6, S100A11, ACSL4, NKTR, HLA-C, TXN, ANKRD11, IL6R, PRRC2C, TNFAIP8, INO80E, PTAFR, MAPK6, TARS1, HSPA6, PDXK, MAP3K8, FTH1, HLA-DPA1, FUBP1, SLC45A3, TNFRSF9, FLNA, TPSD1, CRLF2, HIPK2, MT2A, APOC1, OTUD4, HLA-DRB1, RAD21, IFNGR2, CD69, CTSB, CD52, LMBRD2, NUFIP2, PMEPA1, GNA15, SYNJ2, PSMC1, DNAJA4, CALB2, ACTB, SERPINH1, FAM107B, PKM, MACF1, MLF2, ITGAV, TIAM2, TUBA1B, CTNNB1, S100A10, SMAD3, EIF6, BLOC1S2, BSG, RNF145, ADRB2, ATP1B3, GAPDH, LTC4S, ZBTB16, ZNF706, OSGIN2, TSEN54, ADGRE5, RBM17, NINJ1, OPTN, TNIP1, SLC43A3, TM9SF3, EEF1B2, GCNT4, SLC6A6, NIFK, MAPK1, NRIP3, DOK2, SUGT1, VIM, SNRPD1, TSC22D3, CTSG, HPGD, CALR, STK17B, LRRFIP1, EFHD2, ZFAND2A, CCL2, HSPA4, ANXA1, LYL1, PSMB8, TAMALIN, CKS2, MYL12A, PSMD7, RAN, FAM53C, SGPL1, PICALM, FAU, S100A6, P2RX1, HS6ST1, RHEX, RELB, PTP4A2, PPP1CB, PSMA2, CTSD, ARG2, BTN3A2, MFSD2A, SMIM1, HLA-DPB1, SLA, GATA2, SQLE, ZNRF1, TMOD3, CLK1, MAP4K5, NCOR2, RALGDS, DUSP6, ILF2, ATP6V1G1, SLC18A2, IRS2, TRAF1, ACBD3, ANXA7, SET, CD44, CARS1, AREG, PRDM8, VWA5A, JOSD1, SELENOT, DEPTOR, BCL2A1, KPNA4, SSTR2, PPP1R18, POLM, RAB27B, SERPINB1, NCS1, NFATC1, HSPA2, LRRC59, PTGS2, RHOBTB3, YWHAZ, NFKB1, PSMB9, EEIG2, CCDC71L, ABCE1, UBE2S, BST2, DUSP14, ARFGAP3, LFNG, HLA-DRA, PSMA7, CNIH4, SH3BGRL3, DDX24, BIRC3, MTSS1, EMD, HLA-B, EIF5A, RASSF2, NR4A3, ETS2, TRIM63, CD74, RGS2
Column: 12876_2025_3829_MOESM3_ESM.xlsx-Mast_cells-Unnamed_7

Paper: PMC11983802 (part 3 of 5)
